Paper: PMC11613566
Source: Rummagene, which extracts columns of genes from supplementary tables. Genes are given as human symbols even where the study used another organism, and not in the table's order.

Column: mmc2.xlsx-Genetic_conditions_included-Genetic_condition
Genes (79): KMT2C ASH1L SETBP1 GRIN2B NRXN1 KMT2E GIGYF1 SCN1B SCN2A CUL3 UPF3B PPP2R5D HIVEP2 SOX5 KMT5B MBD5 CSNK2B CHD2 DNMT3A MED13L SIN3A DLG4 PPP3CA TANC2 SMARCA4 WDFY3 TLK2 EHMT1 ANK2 ADNP FOXP1 DEAF1 KDM5B KDM6B SLC6A1 SMARCC2 CHD8 SCN1A CHAMP1 TRIO PTCHD1 CTNNB1 MED13 VPS13B MEF2C CTBP1 TCF20 CSDE1 TAOK1 NR4A2 USP9X ASXL3 BRSK2 HECW2 AUTS2 PPP2R1A WAC PACS1 SYNGAP1 TRIP12 ANKRD11 DYNC1H1 NEXMIF TBR1 HNRNPU IRF2BPL GRIN1 DYRK1A HNRNPH2 GRIN2A DDX3X MYT1L CSNK2A1 CLCN4 STXBP1 SETD5 ARID1B EIF3F CHD3

Column: mmc2.xlsx-Classification_criteria_applied-Genetic_condition
Genes (33): IRF2BPL CSNK2A1 TRIO GRIN2A MEF2C PPP3CA FOXP1 TRIP12 SETBP1 STXBP1 ASXL3 GRIN2B ANK2 CSDE1 MED13 DYRK1A PPP2R1A HNRNPU CSNK2B CHD8 SLC6A1 PTCHD1 HNRNPH2 KDM6B MED13L CHD3 ADNP SCN2A DLG4 ASH1L HECW2 PPP2R5D CHAMP1
